Paper: PMC10292718
Source: Rummagene, which extracts columns of genes from supplementary tables. Genes are given as human symbols even where the study used another organism, and not in the table's order.

Column: pgen.1010791.s002.pdf-0-ID
Caption: calling for a subset of multi-resistant isolates that arose in the combination treatment (see **S2 Appendix**)  Whole genome sequencing and mutation identification.(PDF)  Click here for additional data file
Genes (13): ATP5PF BAG6 C12orf57 C4A C6 CD80 F10 F3 F5 GPANK1 MSH5 UBA7 WHR1
